Paper: PMC11576509
Source: Rummagene, which extracts columns of genes from supplementary tables. Genes are given as human symbols even where the study used another organism, and not in the table's order.

Column: 41562_2024_Article_1951.nxml-Table_1-Gene
Genes (12): ARB2A BMAL1 CDH8 CLIP4 FOXP2 MAD1L1 NSF TCF4 TOP6BL TSNARE1 WSCD2 XKR6

Column: 41562_2024_1951_MOESM3_ESM.xlsx-Supplementary_Table_1-Unnamed_5
Genes (51): ABCG5 ABCG8 AKAP6 ALK ATP8A1 BIRC6 CACNA1A CAPN13 CCNB1IP1 CD47 COMMD10 CREB5 CTNNA3 DLGAP2 DOK5 DRICH1 EIF4G3 ERBIN FRY GLRA1 IFT57 INPP4B KCNQ1 MAML2 MTREX MUC5AC MYO5A NAALADL2 NELL1 NF1 NUGGC OPCML PPP2R2C PTCD3 QKI RABGAP1L RBM26 SEMA6A SESTD1 SFMBT2 SIPA1L3 SLC22A16 TAF8 TEAD4 TJP1 TMBIM4 TMEM167B TP63 UBN2 VTI1A YIF1B

Column: 41562_2024_1951_MOESM3_ESM.xlsx-Supplementary_Table_2-Unnamed_5
Genes (44): ADAM22 AGAP1 ATPSCKMT BSND CDK5RAP2 CDKAL1 CHEK2 CNTN6 CSMD1 CYP20A1 DBNDD1 DEF8 DLGAP2 DMGDH DRC4 EBF1 EFEMP1 FHIT FLVCR2 FRMD4A GPR158 GRK3 KMT5A LHX8 LINGO2 MRC2 MS4A14 NR2F6 OR10A6 PARD3B PARK7 PDGFC PLPPR2 PRKN SEPTIN10 SH3D19 SLC44A5 SLC9A9 SMCO4 TDRD3 TNFAIP6 ZNF213 ZNF366 ZNF441

Column: 41562_2024_1951_MOESM3_ESM.xlsx-Supplementary_Table_3-Unnamed_5
Genes (41): ACAN ACVR1B ADAMTS17 AKAP13 ALPK3 ARHGAP24 ASXL3 C3orf85 CACNA2D3 CCDC6 CCSER1 CERS3 CIB4 CLEC16A CMSS1 DET1 DOP1A DTNB EPHA4 ERBIN ETFA GABBR2 GK5 GUCA1C HDAC5 HTR1F INSC LRMDA MAP1B NRG3 OR13F1 PEAK1 POLR2M PPP3R1 RASGEF1B SEMA5A SNX24 STAT1 THADA TMEM108 TMPRSS7

Column: 41562_2024_1951_MOESM3_ESM.xlsx-Supplementary_Table_4-Unnamed_5
Genes (39): ASTN2 BTBD9 CCDC102B CCDC195 CERK CIBAR1 CNTN5 COBLL1 COL6A5 CUL5 DLGAP2 DOCK4 ERC2 FHIT FLT1 GGCX HDAC4 HMGXB4 ITGA1 KAZN KCNC2 KREMEN1 MCF2L NCR3LG1 NTM PLA2G4C PLEKHA7 PLEKHM3 RBM47 RBMS3 RFX2 RNASET2 RNF216 SLC22A25 TLN2 TSPAN9 TSPEAR YES1 ZNF462

Column: 41562_2024_1951_MOESM3_ESM.xlsx-Supplementary_Table_5-Unnamed_5
Genes (35): ACTN2 CAPN5 CATSPERE CFAP61 CHST8 CROCC2 CTC1 CTNNA2 DLG2 EFNA5 ENTREP2 ERC2 GATA6 GNAO1 KAZN LPGAT1 MCM10 MEI1 MYO16 NR1H2 NTM OXR1 PAK6 PCDHA1 PLXNA4 POLD1 PTPRB PTPRD RIN2 ROBO1 SOX5 TCF12 TGM6 TSPAN11 TTC22

Column: 41562_2024_1951_MOESM3_ESM.xlsx-Supplementary_Table_6-Unnamed_10
Genes (92): AGBL1 AGBL4 ARB2A AREL1 ARHGAP15 ARPP21 AS3MT ASCC3 BAIAP2 BBX CADM1 CAMTA1 CDH2 CRHR1 CSMD1 CSMD2 CSNK2B CTTNBP2 CYP7B1 DCC DENND1B EHMT2 EIF4G3 ELAVL2 ENAH ERI3 EXD2 FAM120A GLIS3 GRM5 GRM8 IGSF9B KCNIP4 KIF2A KIFC1 KIRREL3 LINGO2 LMOD1 LRP4 MAD1L1 MAGI1 MSRA MYO1H NCAM1 NCOA5 NOL4 NOS1 NSF NTM NYAP2 ORC4 PAFAH1B1 PALM PAX6 PRKCA PRKD1 PRR16 PTCH1 RAB27B RABGAP1L RASSF1 RBFOX1 RPP21 SEMA6D SGCZ SIM1 SLC22A15 SLC44A5 SNCA SORCS3 SOX5 SOX6 SP4 SPATS2 STAB1 STAG1 SYT13 TAOK3 TCF4 TMEM106B TNXB TOX3 TRPS1 TSNARE1 TTC12 VWA7 XKR6 ZC3H7B ZCCHC14 ZDHHC5 ZNF507 ZNF646

Column: 41562_2024_1951_MOESM3_ESM.xlsx-Supplementary_Table_22-Supplementary_Table_22_TWAS_analysis_results_of_each_of_the_five_personality_traits
Genes (130): ACO2 ACYP1 ANKK1 AP1G1 AREL1 ARHGAP27 ARL17A ATAD3C BHLHA15 BRMS1 C1QTNF4 CD40 CFAP119 CHMP3 CMTR2 CNNM2 CRHR1 CSDC2 CTNND1 CTSF CZIB DCAF7 DENND1B DLST DRD2 EP300 F2 FAM120AOS FAM167A FAM180B FMNL1 GALNT10 GBE1 GLT8D1 GNL3 GPX1 GRN HSD3B7 IGSF9B IL20RB INTS11 ITIH4 KANSL1 KAT8 KCNH3 KCNIP4 KCTD10 KIF2A L3MBTL2 LRFN4 LRFN5 LRP4 LRRC37A LRRC37A2 MAP1LC3B MAP3K14 MAPK3 MAPT MED24 MEI1 MMAB MTCH2 NCOA6 NDUFS3 NEK4 NEK9 NR1H3 NSF NT5DC2 NTM ORAI3 ORC4 PAFAH1B1 PC PCCB PEX13 PIGU PLCL2 PLEKHM1 POC1A POLR3H PRKCA PRR12 PRSS36 PRSS51 PTCH1 RABGAP1L RANGAP1 RAPSN RASSF1 RNASET2 RNF40 RPS6KL1 SCAI SERPING1 SETD1A SFMBT1 SHOX2 SLC12A5 SLC25A17 SLC29A2 SLC30A9 SLC39A13 SNU13 SPCS1 SPINK9 SPPL2C STX1B STX4 SUDS3 SYT13 TEF TKT TLR4 TMED10 TMEM106B TMEM8B TOP6BL TRIAP1 TTC12 WDR38 WNT3 XRCC6 YLPM1 ZC2HC1C ZC3H7B ZDHHC5 ZNF507 ZNF646 ZSWIM1

Column: 41562_2024_1951_MOESM3_ESM.xlsx-Supplementary_Table_24-Unnamed_12
Genes (48): ADCK1 AGBL1 ANKS1B AREL1 ATAD2B BBX CNTN2 DLST DPY19L3 EXD2 FBXL20 FBXL5 GBE1 GRM8 H2AC14 H2BC13 IRF2BPL LMBRD1 LMTK1 MAP2K5 MAPT MBD5 MED24 MGST1 MSRA MYO1H NCK1 NECAB1 PAFAH1B1 R3HDM2 RAI1 RBFOX1 RERE SBF2 SETD1A SHANK1 SLC12A5 SLC17A1 SLC22A15 SLC7A8 SLIT3 SOX6 STAG1 TRMT2A TSNARE1 UBXN2A VPS41 ZNF837

Column: 41562_2024_1951_MOESM3_ESM.xlsx-Supplementary_Table_29-Unnamed_1
Genes (144): ACO2 ACVR2A AGBL2 ANKK1 ARFGAP2 ARHGAP27 ATF6B BAIAP2L1 BBX BCKDK CACNA1E CADM2 CC2D2A CDH2 CELF4 CLIC1 CLP1 CNNM2 CREB3L1 CRHR1 CSDC2 CTF1 CTNND1 DCAF5 DCC DDAH2 DLGAP2 DLST DMAP1 EIF4G3 ELAVL2 EMX2 ENAH EXD2 FAM120A FBXL19 FBXO31 FKBPL FNBP4 FOXP2 GABBR1 GALNT2 GLIS3 GNAI2 GPSM3 GRM5 GRM8 H2AC16 H2AC6 H2BC13 H2BC15 H3C12 HSD3B7 IGSF9B ITGA2B ITIH1 KCNJ3 KCTD10 KDM3A KIF2A KIRREL3 L3MBTL2 LINGO1 LINGO2 LMTK1 LRP4 LSAMP LSM2 MAD1L1 MAGI1 MAP1LC3B MBD5 MDK ME1 MED24 MEI1 MMAB MSH5 MSRA MVK MYBPC3 MYO1H NCAM1 NEK4 NOL4 NOTCH4 NSF NT5C2 NTM NUP160 OLR1 OR5B17 PACSIN3 PAX6 PCCB PCLO PHF2 PLCL2 PLEKHM1 POLR3H POU6F2 PPP6C PROX2 PRRC2A PSMC3 RABGAP1L RANGAP1 RASSF1 RPS6KL1 SATB2 SEMA6D SERPING1 SFMBT1 SGCZ SHISA9 SIM1 SLC39A13 SLC44A4 SORCS3 SPCS1 STIMATE STX1B TAOK3 TCF4 TEF TMEM106B TMEM115 TNXB TOB2 TOX3 TRIM31 TSNARE1 TTC12 UBE3B UGP2 USP34 VKORC1 VPS41 VRK2 VWA7 XPO1 YLPM1 ZDHHC5 ZMYND10

Column: 41562_2024_1951_MOESM3_ESM.xlsx-Supplementary_Table_30-Unnamed_1
Genes (136): ACVR1B AMIGO3 ANKK1 ARHGAP15 ARVCF ASTN2 ATP5MK B3GLCT BAG5 BAZ2B BSN BTBD18 BTN2A1 BTN3A2 CABP1 CAMKV CCS CDH13 CELF4 CIRSR CKB COA8 CSMD3 CTNNA2 CTNNA3 CTNND1 DCC DLST EPHB2 ESR1 EYS FADS1 FADS2 FAM120A FLRT1 FOXP1 FOXP2 FURIN GABRA1 GRM5 GRM8 H2AC11 H2AC14 H2AC16 H2BC13 H2BC15 H3C11 H3C12 H4C13 HS6ST3 IGSF21 IHO1 INA IP6K1 ITGB6 ITIH4 KCNJ13 KCNMB2 KIF2A KLC1 LAMB2 LRFN5 LRP1B LSAMP MAD1L1 MAML3 MARK3 MEGF11 MST1 MUSTN1 NCAM1 NCOA5 NEGR1 NICN1 NRDC NRXN1 OR12D3 OR2B2 OTX2 PACRG PAX5 PAX6 PCDH9 PCGF6 PCLO PCNP PDCD11 PHF2 PROX2 PRSS16 PSORS1C1 RAB27B RBM4 RBM4B RBM5 RBMS1 RERE RNF123 SAMD8 SCAI SDK1 SERPING1 SFMBT1 SGCD SGCZ SGIP1 SHISA9 SORCS3 SPPL3 SPRY2 STAB1 TAOK3 TBC1D21 TCF4 TCTA TMEM106B TMEM107 TRAF3 TRMT61A TTC12 TYR USP4 VRK2 XRCC3 YLPM1 ZCCHC7 ZDHHC5 ZFHX3 ZKSCAN3 ZMYND8 ZNF165 ZNF184 ZNF35 ZNF423 ZNF502 ZNF660
